Paper: PMC9068934
Gene lists read by software from the paper's tables and supplementary files (Rummagene). Names were converted to human gene symbols, whatever the organism studied; row order is not kept.

Column: fcell-10-871585.nxml--Human_ALOX_isoform
Caption: functional genes encoding for all other human ALOX-paralogs and this data is summarized in **Table 1**  Functional ALOX genes detected in the genomes of PrototheriaTachyglossus aculeatus (short baked echidna)ALOX15ALOX15BALOX12ALOX12BALOX5ALOXE3
Genes (6): ALOX12, ALOX12B, ALOX15, ALOX15B, ALOX5, ALOXE3
